Paper: PMC10149284
Source: Rummagene, which extracts columns of genes from supplementary tables. Genes are given as human symbols even where the study used another organism, and not in the table's order.

Column: main.nxml--Gene
Caption: extremely significant P-values that have been cropped. Squares mark the position of disease SNPs (**Table 4**)  Pleiotropic Disease-VariantsANO1NCKAP5HMG20ACYP1A2FARP2WDR12TREML2ACTN4COL4A2TNS1SYNPO2LHFPL2CSKLRCH1MYOZ2CPLX3HERC2PPM1E
Genes (18): LHFPL2, LRCH1, ANO1, PPM1E, CYP1A2, MYOZ2, HMG20A, TREML2, COL4A2, ACTN4, FARP2, WDR12, SYNPO2, CPLX3, HERC2, CSK, TNS1, NCKAP5
